Paper: PMC12067965
Source: Rummagene, which extracts columns of genes from supplementary tables. Genes are given as human symbols even where the study used another organism, and not in the table's order.

Column: 42238_2025_Article_274.nxml-Table_3-Enzyme
Genes (11): CYP1A1 CYP3A7 CYP1B1 CYP2D6 CYP2J2 CYP2B6 CYP2C19 CYP1A2 CYP2C9 CYP3A5 CYP3A4
